Paper: PMC5216910
Source: Rummagene, which extracts columns of genes from supplementary tables. Genes are given as human symbols even where the study used another organism, and not in the table's order.

Column: oncotarget-07-46878.nxml--Genes
Caption: times in previous smoking EWASs, as biomarkers of smoking exposure [4], excluding one locus (cg11**3**)  Top 12 significantly age acceleration related CpG sites in validation panel aEffect size (SE)d2q37.1AHRRAVPR1BHUS1KCNQ1NCRNA00114NFE2
Genes (5): AHRR AVPR1B HUS1 KCNQ1 NFE2

Column: oncotarget-07-46878-s002.xlsx-Discovery_panel_83_loci-Unnamed_1
Caption: AA-related loci based on both algorithms and then verified them in the validation samples (**Table S1**)
Genes (41): AHRR ALPP ARID5B ARRB1 AVPR1B CAPZB CBFB CDKN1A CNTNAP2 CPOX CSRNP1 EDC3 ETS2 ETV6 GNA12 GPX1 HNRNPA1 HOXA7 HUS1 IER3 ITGAL ITPK1 KCNQ1 LRP5 MIDEAS MYO1G NCF4 NFE2 NOS1AP PDZD2 POLK PPP1R15A PTGDR2 PTK2 RARA SEMA7A SKI TMEM51 VARS1 XYLT1 ZMIZ1

Column: oncotarget-07-46878-s002.xlsx-Validation_panel_66_loci-Unnamed_1
Caption: AA-related loci based on both algorithms and then verified them in the validation samples (**Table S1**)
Genes (33): AHRR ALPP ARID5B ARRB1 AVPR1B CAPZB CBFB CDKN1A CNTNAP2 CPOX CSRNP1 EDC3 ETS2 ETV6 GNA12 HNRNPA1 HOXA7 HUS1 IER3 ITPK1 KCNQ1 LRP5 MIDEAS MYO1G NFE2 NOS1AP POLK PTGDR2 PTK2 RARA TMEM51 VARS1 ZMIZ1
